Paper: PMC11747552 (part 1 of 3)
Gene lists read by software from the paper's tables and supplementary files (Rummagene). Names were converted to human gene symbols, whatever the organism studied; row order is not kept.

Column: Table2.xlsx-MC-Table_S2_Top_differentially_expressed_genes_in_the_sub-clustering_analysis_of_mast_cells_related_to_Figure_3
Genes (2394): RC3H1 GSTP1 TUFM RTN3 TNFRSF21 BNIP2 TNRC6A BEX4 FAF1 GTF3A JOSD1 JUNB RPS13 TLN1 CD81 RUNX3 NR4A3 ALKBH5 NDFIP1 DCP1A HMGN2 CCNL1 LAPTM5 NDUFB2 ATF4 NR1H2 SPART GYPC NDEL1 MSRA PPIG CNOT1 LRCH1 WBP2 RGS5 ATP5IF1 TMEM14C PLIN2 CYB5A ZNF704 FAM13B PPP1R12B XYLT1 RPL7 CPA3 NFAT5 MPC2 LAMTOR2 CORO1A RPL5 HIF1A IDH3G HERC1 CRBN SERTAD1 SF3B6 MEIS2 CDC42EP3 RPS27L HEXIM1 TACC1 RASA2 YY1 PABPC1 ARF6 MYCBP2 MICOS10 IL6ST HLA-A STK4 PDCD6IP S100A4 DPYD CAMLG SCAF11 ITCH TUBA1C PIK3IP1 WAC AP1S2 PRPF8 VPS51 CYTH1 RUNX1 MARCHF6 PDE4A TRPV2 AP2B1 CPQ SRRM2 CRYBG1 SMURF2 MS4A2 UBQLN1 UVRAG MMADHC BACH1 SFT2D1 NSA2 NUCKS1 TMOD3 TOMM22 EPB41L2 PSMB8 YTHDC1 CALU AAK1 CEP350 FBRSL1 SKIL BLOC1S1 TXNL4A UBE2S SLC9A8 VPS26A CD164 CHD2 ATP5F1A RBX1 SPECC1 EIF1AX ANXA4 PDE7A ABCC1 BEX3 SNU13 RPL7L1 CD84 SETD2 ITPR2 IQGAP2 CCND3 C11orf58 GABARAP PRDX1 PPP2R5A RAB8B CD247 LSM14A KMT2C FAM107B TMSB4X CPM PSMD1 KDM2A SAMSN1 SPPL3 TSC22D3 RAD21 HLA-C NDUFC1 SZRD1 ARPC4 CTSG TMEM259 MAP1LC3B SDF4 SEC61A1 HMGB2 REX1BD VPS13B TAOK1 ATP8B4 PTPN7 CAST UBR5 PPP6R2 ZBTB1 GOLGB1 TIPARP TUBB4B REV3L CEMIP2 CXCL16 SAT1 HDAC4 PTTG1IP PSMB3 ATP5PD TOMM7 ZBTB4 IGFBP7 SYF2 RPL10 PTEN RPL13 CD22 USP47 SUSD6 DPH3 PITPNA BID MYL6 LDHA SAMD4A ST3GAL1 ITM2B RAD23B PTPN1 GRAMD4 IL18 SND1 SMIM26 CHCHD2 GABARAPL2 CSF2RB WDFY1 EIF2AK3 C12orf57 TNPO1 PAIP2 ERP29 CREB3L2 CLU CHST11 SERPINB1 FYRD1 RAP1B UBALD2 DYNLL2 ARL6IP4 TMEM59 GRK5 PLEC SEC11A SLC45A3 COX17 ESD RPLP2 FCGRT ACTG1 DPP7 GNB2 SEC22C MAZ NDUFB11 RPS12 PIM3 CUL3 UQCR11 VPS13D SRSF3 TBXAS1 RASGRP4 PBX1 TMED5 STIM1 SMCHD1 PRDX2 ANKRD11 TAF1D ITGAM CCT8 POLR1H HSF1 SSBP2 RNASET2 NDUFAB1 RRP12 EIF4G3 COX6A1 STK17B ARPC1B H2AZ2 CALM3 BRI3 PKIG RHOB CD47 MAML2 APBB1IP ATP5MC1 ECE1 ARHGAP15 CD9 MARCHF2 KDM3B CRIP1 RPL3 GAS7 CTDNEP1 NAMPT ARPC5 KDM4C EIF3A FDPS PGAM1 HNRNPA3 ZC3H12A GBE1 ATXN10 ASXL1 HAPSTR1 NUDC PRRC2C ZEB2 HLA-DPA1 UBE2M PAG1 VWA5A CLK1 DRAP1 ADGRE5 APRT ATP5MG HPGDS ATP5F1D KGD4 IL32 RBM23 REPS1 H3-3B PSPC1 CRK LIMD2 INPP5A SMIM3 CCT4 ARHGDIB ACTR3 CDV3 EMC4 RAN BZW1 UQCR10 EIF6 LSM3 PHIP PTMA BTBD2 AHNAK BRAF TAPBP RPN1 RPS19BP1 PXN TMOD1 RASA1 RAC1 LOC102724428 NDUFB6 TANC1 TMEM160 CELF2 SEC63 ZRANB1 HLA-DPB1 KIF13B TIMP1 SPCS1 SMYD3 MRPL20 PFKFB3 NFATC2 RPL13A CALR DHX15 IER5 RAB2A ELOVL7 CHMP4B SRSF4 AREG B4GALT5 DNAJB6 HIGD2A TMEM233 FBXO34 RPL6 PNPLA8 RNF38 TNFSF12 SLC38A2 SELENOF CHMP3 CCL4 USP22 JAK1 PFDN5 DBI MCTP2 DENND4C APOC1 CNN2 C1QA CD46 FAM177A1 SNRPN SNRPG ACSL4 CKS2 RNH1 UBAP1 CHD4 FXYD5 PSMC6 MZT2A CCSER1 SORBS1 SIAH2 MLLT6 IST1 SRP68 SRSF5 TRIR KIAA1549 THRAP3 CD3D GNAS LGALS9 ANKRD9 PPP1R14B CADPS CCT2 CCNL2 HNRNPA0 STK24 PSMB1 BRD4 LCOR ANKRD10 MAFF NDUFA1 FRG1 MYO9B VCF2 TRAK1 PIK3CA NAA38 EVL SYTL3 HEXB KCNQ1 QKI ASH1L ARHGAP4 GALC POLR2K KCMF1 SPINT2 H2AZ1 NRIP1 AFF4 PSMA5 FUBP1 FAM162A SLC9A1 DOCK10 RPS9 APLP2 CAPZA1 IL18R1 ARID5A ZFC3H1 LUC7L PHACTR2 HP1BP3 PRKD2 HSPA1B DNAJC8 MYL12B PRDX5 MDH1 GSTK1 DHX9 GNA13 NDUFA13 BPTF HSP90B1 ATP5F1B CD37 MDH2 BNC2 KLF2 NUP98 FOS UBR3 RAB9A SMARCC1 MKLN1 WDR1 NDUFA5 CTR9 RAB1A IPO7 EPC1 IDS EML4 CAVIN2 STAG2 ARPC2 AGO3 RAB34 SH3KBP1 LAMTOR1 CCSER2 SF3B1 CIRBP PPP2R1A RHOA SLC25A36 GNAI3 MT1E ANKRD44 ARPC3 KDM6A CAMKK1 EHD1 PPP4R3B PIP4K2A DENND4A SLC39A11 RBCK1 COX6B1 SENP5 CELF1 WNK1 COX7C NFKBIA FOSL1 RAB5C YWHAZ RELA KMT2E SLC11A2 PRKCB ARHGEF12 GZMB HIPK2 UXT MPRIP ZC3H15 TMX4 HLA-DRB5 ERF STAT4 RPL8 TCF12 EXOC6B SMG1 ARL6IP5 CLASP2 ATP6AP1 GNG2 INTS6 NUP153 PLEKHB2 TAMALIN STARD3NL RPS26 TMEM179B CYB5R3 RAB11A ZFAND6 PLEKHA2 SUPT5H PBXIP1 TTI1 UBR4 ZNF609 TALDO1 RACK1 RPL23A CSNK1A1 GTF2B PTK2 ERCC1 ANTXR2 RGCC PHLDA1 ANKRD28 PJA2 NDUFB3 ABRACL HCST RTRAF ILF2 GGNBP2 RBM38 PDCD6 TMBIM6 COP1 EEF1B2 PSMB2 PTPN2 GLRX ARHGDIA ATN1 PYURF CCDC6 CSF1 RAB5A ZMIZ1 STAG1 SNRPA1 SBF2 MAPK14 IL6R CD59 EIF5A KRT10 INTS6L ASAH1 TMEM230 NCOR1 S100A10 CREBBP ATP5ME HSPB1 PSMA1 VDAC2 SMARCA2 NUCB1 SNRPD3 HNRNPK MCU MAPK1IP1L SET POLR1D SNAP23 ANXA6 ATP5MC2 PSMD4 STRAP MAGED2 RHOC ADNP POLR2L OPA1 TSPYL1 TRA2B ADIPOR1 TERF2IP EVI2A UQCRB SYNCRIP DENND5A GRAP2 CFL1 CDC37 MYH9 RBM3 HSPE1 TRAF3 CTSW YPEL3 FNBP4 FCER1A PIKFYVE TOB2 C9orf78 RNF115 SLCO2B1 ELL2 ORAI1 UTRN FLNA LEPROTL1 VEGFA GPI LY6E SUN2 EXOSC8 DUSP1 WBP11 ITGAV STAU1 DNAJA1 CAPZB SELENOK BACE2 FCER1G TCP1 DYNLT1 YBX3 DSTN CD3E DUSP10 GMFG AUP1 PITPNC1 MAP4K4 ENPP3 SENP6 TGIF1 XPR1 ZFP36L1 SCLT1 ATP1A1 PMEPA1 DDX6 DYNC1I2 STK17A SRSF7 LSM2 OGT LIMS1 RAB21 RASGEF1B TAB2 COXFA4L2 TOMM20 PPP1R2 HYI LGALS3 CHPT1 IRAK3 COL18A1 HLA-DRA ATP5PO RPL22L1 CBLB OGA PITHD1 EIF5B N4BP2L2 NEK1 TNRC6B RFX2 BTN3A2 COX14 ARF4 AP3D1 NR4A1 BCL2A1 RPL31 ABCA1 RRAGA ATRX NDUFS6 VIM DGUOK CBX3 C19orf53 RPL30 RBPJ NBPF19 CEBPD ANXA1 GADD45B COX6C RILPL2 RPS4X MORF4L2 HECTD4 SMURF1 HM13 PPP2CA ATP6V1G1 TRIM44 PLAUR EIF2S2 SPPL2A ATF7IP IFI16 RYR3 SPTAN1 PRKAR1A NBEAL2 RPS14 EEF1D CCDC107 SELENOM ZHX2 SCAND1 JPT1 CNPY3 PPP1R10 XBP1 SDCBP LEO1 EIF3K SH3GL1 TNRC18 SPIDR RGS10 TOB1 UBA52 PPP3CA KLF13 PELI1 ETS1 OTUB1 ABI1 HSPA8 PCMT1 HBP1 SRPRA ACTN4 CLTB TPP1 PPP4R3A FXR1 PSMB7 GPR65 EMID1 CD69 BCLAF1 MAP3K2 NDUFA12 PSME2 TIMP3 ARL4A SAFB BIRC3 CLINT1 CDC42SE1 CFAP298 RPL35 TSPAN4 IDH2 ZNRF1 RPL32 COMMD4 LTC4S CTBP2 FMNL1 M6PR RAP1GAP2 NOSIP COX5A ARID1B HNRNPH3 FBL NR4A2 COX7A2 NDUFS5 RAB44 PPP1R15B TRAM1 ELF1 ARHGEF40 KDM6B CAB39 ERGIC3 SRGN ELF2 DEGS1 SEMA4D SEC61B UBE2B CD44 ZNFX1 DNAJB1 CCL3 HNRNPF NFIC SSB NSG1 AFF1 GPSM3 ADCYAP1 DNAAF2 PTGS1 SELENOH MRPS6 ATP2A2 RELT COTL1 MON2 LTAP1 ZNF207 ISCU PKN1 VAMP2 MAP4 C16orf54 UBB ZFP36 LRBA OS9 FOXN3 SLC7A5 RBM8A NFIA GATAD2A MLPH SLC25A29 PTPN6 IDI1 TRAF5 TMF1 BHLHE40 PHF20 KDELR1 IRF2BP2 NPM1 TUBB6 ALYREF RPL39 SSH2 HLA-DRB1 TPI1 UQCRH DAZAP1 CD55 BLOC1S6 CCNI NOP53 MCTP1 TMEM248 RTN4 TCF25 PAK1 RNF7 ETF1 UBC ERH KLRG1 RPL21 SLC25A5 HAX1 CD74 RAPGEF1 FNIP2 MAPK8 WWC3 MPC1 LDLRAD4 ITSN2 ARPP19 CDKN1A USP9X RPS27A PSMB4 FIS1 CHD1 ANKRD17 PTBP1 DOCK5 ATP11B ZNF394 TRAPPC9 EIF3G ATP13A3 SVIP TMEM273 LMAN2 KANSL1 CREM CCL5 PUM1 MLLT1 TAGLN2 BUD31 TTYH3 GRK2 CALM1 COBLL1 TANK NDUFC2 PIK3R6 PIK3R1 TMEM258 RNF114 TSPYL2 KDM4B SNX29 ARHGAP45 ACAP2 SYNE2 GAPDH USF2 IL2RG TRIM69 ODC1 HERPUD1 BIRC2 TBCB NFKBIB SOCS1 CERS4 CAP1 MPP1 ATP6V0D1 SIL1 COX4I1 RPLP0 SUSD1 IRS2 YWHAB TUT4 VMP1 SYNJ2 MYADM HSPA9 TLE4 RPSA CD83 MRFAP1 RARA GLUL ISG15 RBM6 SNX3 YBX1 PSMC3 LSP1 PCGF5 SAR1A ARFGEF1 RORA TOP1 STMN1 CGGBP1 VAV3 SON SMDT1 BCAS2 SIK1 NDUFB1 KLRB1 TRIO SARS1 ZMYM2 JAZF1 RBM25 SNRPE TBC1D9B RPL28 DUSP6 SERF2 BCL3 ABCC4 RPS8 KHDRBS1 ANP32A MIDN RNF103 FAM171A1 ARL8B FARS2 RBMX SSR3 COX20 RPL36 HERPUD2 CMPK1 NKG7 VTI1A PTGES3 MGP VPS29 EFHD2 TNFRSF1B DPM3 GNAI2 SRSF2 SUMO2 IRF1 SNRPF SBNO1 BANF1 CUX1 VCP RPL23 STT3B NXF1 ATRAID EZR UBE2L3 ARMH1 RPS10 LAMP1 FKBP8 AHR DDX24 P4HA1 SPSB3 SUPT6H RAD51B CD7 DDX21 SAP30 BBX IER2 SRRM1 SDHB SLC25A6 MECP2 CDK4 XRCC6 LTB KLF4 PRELID2 MIER1 STXBP2 NPC2 TRA2A EIF3D SCP2 GDI2 CCL4L2 EMD CNOT4 TTC7B PSMD13 LDHB SPN DCTN3 PALLD USP53 FBXW11 DNAJB9 DOCK2 NDUFA11 FOSB LAGE3 ZNF638 CIAO2B ATP6V1F TGOLN2 SIVA1 SKAP1 DDB1 PCF11 HLA-DMA MRPL41 GNAQ DAZAP2 GABARAPL1 ARG2 RNF181 HLA-E NAA10 DYNLL1 OSBPL9 PSMC1 RNASEH2C SLC25A3 HSD17B11 MAGOH CITED2 RAPGEF2 CD82 PRKRA SERTAD2 RPS15A BST2 EP300 TXNIP MLF1 ATG7 OLA1 DOK2 LAMTOR5 SUMO1 WDFY2 PSMB9 MRPL43 PAK2 RHEB RPL41 BET1L SEC62 TSC22D1 EIF5 RYBP MAFG GSE1 SARAF ZNF644 GDI1 PRMT2 SMAP2 FAU PTPRC ATP5MC3 RPS19 PPP6R3 PARVG TYROBP ATP5MF GPATCH8 GRB2 KLF7 PAN3 HMGB1 LSM7 DUSP2 PRNP NOP10 SPAG7 CHMP2A DYRK1A APOBEC3C CYRIB UBXN4 FBXL5 HBS1L RPL9 EIF3J TNFAIP3 MTDH ARHGAP18 MANBA RHOG CCT7 BRD2 ADRB2 ICAM1 IL4R QRICH1 ANP32B SEC31A DOCK11 MRPL51 MACO1 B2M TRERF1 CHCHD10 IFITM3 RTF1 MARK2 VPS13C AKAP9 TRAPPC1 CYCS HDC EXT1 SWAP70 NDUFA3 RPL37 YWHAQ PAPOLA CALB2 ACBD3 NR3C1 TUBB IKZF3 DNM2 LAIR1 TMEM176B TCEAL4 KIDINS220 DNAJC7 CYLD RPL29 HNRNPR BTG3 RWDD1 MOB3A CTNNBL1 DHRS7 PPM1A GATAD2B HLA-B MTCL1 PRDM2 CTNNB1 RPS15 CCDC91 YPEL5 FOXK2 RSRC2 RALGAPA1 RPL27A MARCHF7 SF3B5 FTO SKP1 MALT1 NFE2L2 PPP1R12A ANXA11 PITPNB SEPTIN7 ARL6IP1 EDARADD SYTL2 MAP3K5 HSP90AA1 RENBP RPS29 PTBP3 MRPS18C CAPZA2 ECH1 FTL PRR13 SNX9 AKIRIN1 CDC14A COL13A1 ABHD17A TRPC4AP PTBP2 ETV6 RFTN1 CD2 RGS1 RPL24 AP1G1 NEU1 MSN RIPOR2 TSPO RPS4Y1 MAPK1 CALM2 CANX ARB2A LAMTOR4 LSM8 AKT3 PABPC4 ATP5F1C EIF3F HSPA1A VPS28 MYO15B EMILIN2 HADHB ATXN1 IFFO2 HLA-F ITM2C RAB32 RALB ILK LMNA TESPA1 TMC8 EIF3M ARL2 SPOCK2 PLAGL1 GRN PPM1H ARID2 PET100 MTPN HLA-DQB1 SIPA1L1 TPSB2 MBD4 PDS5A EDEM2 MACF1 C1QC FDX1 PAXX H1-10 RPL22 RNF168 ITK RAB3GAP1 MARK3 RPL10A RNF130 SPEN ATP6V0A2 LRMDA PSMA2 PGK1 SPAG9 CCNH H3-3A ARLN ADD1 GALNT3 EEF2 PNN SERPINB9 TRIM28 SLC75A1 LPCAT2 NDUFA6 SH3BGRL3 FMNL2 SF1 SAP18 ENY2 CEBPB PPP1CC EPS15 STAM AGPAT4 SH2B3 COPS2 FOSL2 USP8 CCDC12 RAB10 TBC1D22A CLCN3 COPE NDUFB10 LYST IFITM10 ZFAND5 ZFP36L2 SLC25A33 BABAM2 NBEAL1 YWHAG IFRD1 CMTM3 CNBP PIM2 RPL34 PCM1 IL7R RICTOR IQCN KTN1 TMSB10 STAB1 GNLY NBEA KIT ROCK1 C1QBP GPBP1 NOP58 UBE2D3 FERMT3 SRP9 ATP5PB RBBP8 SF3A1 NF1 EIF4E2 PRKCQ OSBPL8 NEDD9 CMC1 RPS17 MAPRE1 ARIH2 AURKAIP1 CAPNS1 SERBP1 ITPKB RPS27 RBM39 SSBP4 RREB1 FTH1 AGTRAP RGS13 CLTA MBOAT7 EIF1 CD48 TAF10 USP12 GATA2 NDUFAF8 RABGAP1L RASA3 MED10 RELB ARID4B CARD11 RPL38 GZMH RAB7A UBE2D2 UBE2R2 ZBTB35 TPSG1 SCAF8 CCDC59 TRMT112 LAPTM4A JUN TPM3 ACTB SRSF11 HS6ST1 THOC2 LRRC41 UFM1 SLC2A3 UFC1 COMMD10 RBKS AKAP13 XRN1 RHOBTB3 NDUFS7 PBX4 BSG DDIT4 MGRN1 HSD17B12 RERE LYN CST7 RPS20 FKBP1A KIAA0232 CSNK2B NDUFB5 TSTD1 P2RY14 ADAM12 BAZ2B ATP2A3 SP100 RPL11 UNC13D SEC24D SIK3 KLC1 RBBP6 GZMK EIF3E SRA1 ALOX5 HLA-DQA1 UBA7 PCNX1 NKTR JARID2 NFKB1 ITGB1 SLTM VAPA SLC18A2 RPS3 PPIA RPRD1B REL SYAP1 RPL17 SMAD3 PUM2 CD99 EVPL COMMD6 EFCAB14 PLXDC2 PSMB6 COXFA4 KCTD20 RBM33 GSN CDKAL1 CLIC1 SNRPD2 C6orf62 KCNH2 SLC1A5 IK HERC4 UQCRQ MT1X ATP6V0B AP1S3 RABEP1 GHITM COX7A2L AP3S1 ADAM17 TUBA1B SLC3A2 CLEC16A BCAP31 SYPL1 TTC28 DIP2B IQGAP1 CCDC85B CDC42SE2 ARF1 HNRNPD NFATC1 MSI2 SRSF10 SNX1 AP2S1 ADK RSL24D1 IER3 DLC1 NEDD8 RPS3A DDAH2 ITPR1 ZNF331 SLIRP ATP6V0E1 PDXDC1 USP11 PFN1 MORF4L1 CD53 OCIAD1 CCDC88A WIPF1 NRCAM CLTC GPCPD1 ZMYND8 BLVRA KAT6A ARHGEF1 RABAC1 NAP1L4 SEC61G PYCARD RPL7A RNF216 FHIT C1orf162 CSGALNACT2 PLD3 DNAAF9 REEP5 JTB SNRPB2 PPHLN1 PTP4A2 IMMP2L PPIB CDK15 RAB6A GALNT6 STK40 SHOC2 CRTAP MRPL57 POLR2A RPL37A GOLGA4 PI4KA MRPL52 SRP14 HSPD1 MAML3 SEPTIN2 PDE7B TBCA SFPQ RPRD2 CD151 FHOD1 CTSD CD63 NDUFB8 CSRNP1 STX5 JMJD6 YES1 HMBOX1 ST3GAL4 PAFAH1B1 FNDC3B LYL1 NFKBIZ BUB3 ADAM8 OSTC PA2G4 TMA7 LPP SEC24B PROCR BAZ1A TRIP12 HNRNPA1 PLCL1 PCNP SSR4 CHIC2 CDC73 CTSB PLAAT4 USP36 CXCR4 XRCC5 TMEM219 ARHGAP26 CHKA MAD1L1 POLR3E SYNGR2 PFKP SF3B2 PRKCE NDUFS8 SCAMP2 PPP2R5C LIMK2 JUND SOD1 NHERF1 RBM5 RPL36AL TAX1BP1 DOCK8 FKBP2 SIK2 MYL12A GPX1 ISG20 VASP MYO10 SOS2 TPSD1 DNAJC3 VCL ELOB RNPS1 USP34 COX5B STXBP6 UBR1 CUTA CTSC PRELID1 FOXO3 ITGAX SLC4A2 LGALS1 MGST3 PSMD12 NSMCE1 BATF GPR183 STIP1 SEC24A GSPT1 RNF10 LRRFIP1 METRNL SLC26A2 BUD23 YWHAE ESYT2 OSBP TNIK APEX1 RGS2 RPS6KA3 TXNL1 YY1AP1 SDHC TFG TET2 U2AF2 SEC16A LSM4 ZBTB16 ZFHX3 TIMM17B EIF4B IFNGR2 TGFB1 TM9SF3 RBFOX2 RPS6 UBXN1 SPARC ZC3HAV1 CDK17 DEK PDE8A PRKCH KLHL18 SNX17 WWOX CLEC2B STAT3 HNRNPC AP2M1 EIF3H PCNX4 NASP SAT2 LARP4B TLE5 PNP GALNT2 TMED10 TMEM44 TCIRG1 POLR3C ARHGEF3 PNPLA2 RPS21 NBDY MRPL23 MAP7D1 PSMC5 TAF7 CARD16 HNRNPU RPS16 USP15 PEBP1 MYLIP NIBAN1 WSB1 FBXW7 FKBP5 STX11 MAF1 PRKD3 GNPTAB TGFBR2 KPNA2 TPST2 UBE2I RASSF1 ARGLU1 PNRC1 MED13L ESYT1 HMGN1 SLC43A3 TMBIM1 WTAP STX8 PRR5 RHBDD2 KRTCAP2 TEX14 SLC38A1 ANAPC16 CYSTM1 ADAR CMTM6 PNISR PER1 RPS5 ADRM1 MIIP HSP90AB1 SERINC3 SERPINB6 CYTIP TRPS1 SURF4 RSRP1 DYM DCAF5 ZSWIM6 CHLSN STXBP5 PPP3CC ATP5F1E PSME1 MCL1 CD33 CNST PICALM AIF1 DNM1L ACIN1 HSPG2 FLOT1 SLA CPPED1 MYO1F DIAPH1 ROMO1 ERGIC1 EIF4A2 PPP1R16B ARL4C TLE3 OXA1L CARD19 PACS1 PABPN1 PHF1 GSTO1 TBL1X EPB41L1 HSPH1 SLC35E1 BIN2 SLC44A1 IFI27L2 TPM4 AHCYL1 RAC2 GPBP1L1 CDK2AP2 H2AJ C21orf91 SH3GLB2 CHST12 ARHGEF6 HCLS1 PPP1CB TP53BP1 ZFR UBA1 ACVR1B SNRNP70 CKLF EIF3L ACTR2 HNRNPAB HSPA5 AMD1 RAB37 ERP44 DCTN4 G3BP2 GADD45GIP1 NSD3 ANXA7 ALS2 LCP1 PTGS2 SAP30BP EIF1B NHSL3 CPSF6 EXOC7 CAMTA1 BCL2 METTL26 VAT1 ERC1 DDX5 CLIC4 ATP6V1E1 PSMD8 FER COPA C1QB OST4 CYTH3 PARK7 A2M EIF4A3 ANXA5 MAOB GNG5 SH2D2A RBM14-RBM4 TRIM24 DTNBP1 MAT2A PLEKHM2 ADGRE2 MIF NAP1L1 FGFR1 VAV1 CFLAR SSU72 CAMK1D APOE RAB27B GABPB1 TPT1 DDX39A PPP1CA RASSF5 MDM4 ARFGAP3 ARHGAP6 SNRPD1 PDE3B SEM1 TENT5A SLC24A3 FBRS NEMF UBE2K VKORC1 DNTTIP2 HNRNPL COPS9 HNRNPDL IFITM1 SPATS2L TTC19 MBP AGPS UBL5 PRPF40A TAGAP SUCO PCBP2 MORC3 DDOST GLA PRKCA YME1L1 UGP2 MBNL1 ACER3 NUFIP2 MGAT5 NIBAN2 EID1 TXN RPS11 RP2 PLP2 EGR1 CORO1C CCNDBP1 COG5 PHTF1 BTK COX7B ELOVL5 MXD4 S100A6 SCFD1 RPL18 TUBA4A ABHD2 NSMCE2 BCAS3 ELOC SSBP1 RBM4 ARHGEF2 MAN2A1 DIP2C POR RPL26 PDIA3 UBE2A NDRG2 NINJ1 UCP2 ARL8A FMN1 UPF3B WDR45B PARP8 BMP2K SBDS TTC39B SQSTM1 BTAF1 CD52 BTF3 LRRFIP2 UQCRFS1 HOOK3 AIP HIPK1 NUP58 PLXNC1 EXOC4 COX8A PLEKHG2 SUB1 SPTBN1 TOP2B SPCS2 NUCLEOLIN KPNA4 ALG13 CMC2 RANBP2 CAPG SOX13 MAPK6 RPS25 RNF149 RPLP1 CHMP1B RLF LARP1 WIPF2 GZMA TSC22D2 HNRNPUL1 LYZ PPP1R15A ARID1A TNFAIP8 TP53BP2 TNS1 CNOT6L WDR33 FNBP1 PPM1N TAF15 P2RX1 ALOX5AP MED13 KLF6 BCL7C GNB1 CD96 RPL14 EEF1A1 MAST4 AGO2 CCS FBXO11 LUC7L3 RPS7 FOXP1 CERT1 NACA CIB1 ZNF511 ID2 TYMP PRDX6 EIF4H OXNAD1 PPARD ATP5PF HAVCR2 RNF11 TMEM91 GBF1 EIF4G2 MEF2D ETNK1 ZBTB20 CSTPP1 PTGER4 PRKX STUB1 NDUFB7 HPGD LCP2 DAD1 MKNK2 EIF3I SLCO3A1 TAOK3 GPX4 IKZF1 ZNF787 AZIN1 GLS STAP1 FRYL HECA TPSAB1 MRPL33 PFDN2 MAP2K3 PDLIM5 PIN1 VAMP8 JMJD1C SNRPB AHI1 RAF1 TBC1D14 CRLF2 TFDP2 PPT1 PIAS1 RBMS1 WDR45 SEPTIN9 RPL15 PTMS FARP2 NENF TIAM1 ELMO1 MAPRE2 BTG1 B4GALT1 HNRNPM SS18L2 SAMD4B PLPP1 HINT1 PDE3A SRI SLC66A2 POU2F1 HMGN3 NCF4 FYN EIF2S3 SVOPL PACSIN2 MRPS21 CCND2 DCXR YAF2 PARP4 SRPK2 BIRC6 GCSAML ASAP1 TMED9 NICOL1 ATP5MJ IGBP1 CNOT2 MAP4K5 PPDPF RIC1 WDR26 PTK2B KAT8 RCOR1 PHF10 CNIH1 SELENOW RER1 PDCD4 MT2A RPS24 CTTNBP2 OAZ2 POLR1F SKI BTBD9 HDLBP ACAP1 CREB5 ITGB2 AKR1A1 SETD5 PQBP1 BRK1 DYNLT5 RALY FERMT2 MAPKAPK2 CPEB4 CSDE1 RFX3 CLASP1 SERP1 MOB1A BTG2 ATP5MK PKM VPS53 NAA50 EPAS1 INPP5D FGL2 APH1A NCOA1 PPP2R2A NDUFS4 ERBIN UBE2L6 SLC44A2 RNF19A TNFRSF14 ZNF706 TUBA1A NFKB2 ABCD3 NXT1 PSMA7 NCOA4 PHB2 CMIP IFITM2 NBAS GUK1 S100A11 TECR MARCHF3 HNRNPH1 NONO HNRNPA2B1 RBIS FAM222B OAZ1 DHRS9 ARL15 FOXO1 LAX1 ITGA9 USP10 SEMA4A SELENOT NME3 DHX36 CRYAB RHEX FEM1C RTF2 KPNB1 EMP3 H4C3 RPS28 TMT1A PSMC2 ZFAND3 ACADVL AKNA RPS2 MZT2B CAVIN1 MAGT1 NDUFB9 RPS6KA5 CST3 SOX4 PTPN22 FNDC3A RPL19 WASF2 RNF213 RHOH DDX3X SERINC1 CMTM7 HEBP2 TMBIM4 ACOT7 CTNNA1 DENND1B FAM53C DNAJC1 SNX2 PCBP1 KLRD1 OCIAD2 CTDSP1 RPL35A ARIH1 RPL36A BAX CHD9 COPS6 FUNDC2 PSAP RPS18 POMP ARRB2 CACYBP ST8SIA6 RPS23 RPL27 ATP2C1 CALCOCO2 DYNLRB1 CYC1 PPP6C PEF1 CSTB CYBA PLCG2 NRBP1 HUWE1 MYO1D SPI1 ENO1 ILF3 DDX17 TULP2 SH3GLB1 TBC1D5 SRSF9 MITF LACTB NUMA1 DYNC1H1 ALKBH7 TMEM50A EDF1 BNIP3L NDUFB4 NCKAP1L NDUFAF3 RIN3 PMP22 SSR2 RPL18A COMT NCOR2 MBNL2 NNMT STK10 IL33R AGAP1 ATP1B3 MRTFA ST13 BBLN SEPTIN6 NIPBL EWSR1 NTRK1 UBE2H PSME4 RPAIN RPL4 ITM2A RPL12 RAP1A DDIT3
